Paper: PMC7088331
Gene lists read by software from the paper's tables and supplementary files (Rummagene). Names were converted to human gene symbols, whatever the organism studied; row order is not kept.

Column: 10916_2008_Article_9225.nxml--Risk_group; 10916_2008_Article_9225.nxml--Risk_groups
Caption: for vaccination and antiviral treatment cost. The details for costs are shown in Table **6**  Assumed antiviral treatment and vaccine cost [3]G1G2G3G4G5G6
Genes (5): BAG6 C6orf47 CLIC1 GPANK1 PRB3
